Paper: PMC5579506
Source: Rummagene, which extracts columns of genes from supplementary tables. Genes are given as human symbols even where the study used another organism, and not in the table's order.

Column: emm2017108x1.docx-0-ADAM19
Caption: Click here for additional data file
Genes (7): SOBP, GAPDH, IGFBP5, SEMA3A, CREB5, EBF3, ADAM19
